Paper: PMC11700135
Gene lists read by software from the paper's tables and supplementary files (Rummagene). Names were converted to human gene symbols, whatever the organism studied; row order is not kept.

Column: 41598_2024_Article_84891.nxml-Table_6-Criteria
Genes (11): C12orf57, C7, C4A, SUPT20H, C6, PLAC8, C2, C3, C9, BBS9, C5
